Gene lists read by software from the paper's tables and supplementary files (Rummagene). Names were converted to human gene symbols, whatever the organism studied; row order is not kept.

Genes (40): AHR, BHLHE40, BMAL2, CEBPB, CEBPD, ELF4, ELK3, ETV6, FOSL1, FOSL2, HES5, HEY1, HEYL, HIVEP3, ID3, IRF7, JUN, KLF10, KLF11, KLF5, MAF, MAFK, MBD2, MLXIP, NFKB1, NFKB2, PLAGL1, PPARG, RARA, RELB, RUNX1, RUNX2, SNAI2, SP6, SPI1, STAT6, TFAP2C, TWIST1, ZIC4, ZKSCAN4
Column: 13073_2026_1599_MOESM1_ESM.pdf-32-Gene

Genes (40): BACE2, BTBD19, CAV2, CTSC, DDX6, E2F1, ETV5, FHOD1, FOSB, GAS1, GLIS3, GPR137B, HEYL, HIC1, HOXA2, HS3ST3A1, IL4I1, ITPRIP, KLF16, KLF6, KLF9, LANCL3, MET, MYC, NFKB1, NFYA, NKAIN4, PLEKHG1, PRF1, SDK2, SLFN5, STARD13, STK10, TAGLN2, TFAP2A, TFEC, THBS1, TPM3, VDR, ZBTB1
Column: 13073_2026_1599_MOESM1_ESM.pdf-33-ENO1

Genes (42): ATF1, BMAL2, CENPB, CREB3L1, CREB3L2, ELK1, EMILIN3, FHOD1, GLIS1, HES1, HES4, HIF3A, HNF4A, HS3ST3A1, ID1, KLF2, MBD2, MLX, NFYC, NRF1, PAX8, PLAG1, RBPJ, RELA, SLCO4A1, SPZ1, STAT1, STK32B, TCF12, TEAD1, TFAP2A, TFAP2B, TFAP2D, TFCP2L1, TFDP3, THY1, TP53, WT1, YBX1, ZNF148, ZNF263, ZNF75D
Column: 13073_2026_1599_MOESM1_ESM.pdf-34-TBX21

Genes (27): AR, CREB1, E2F3, E2F8, HEY1, HOMEZ, KLF13, KLF3, MLXIP, MLXIPL, MYCN, NDRG1, NFIB, NFYA, NPAS2, OTX1, PATZ1, PURA, RELB, RFX3, RRAS, USF1, ZIC2, ZIC5, ZKSCAN4, ZNF282, ZNF524
Column: 13073_2026_1599_MOESM1_ESM.pdf-35-TFE3

Genes (2392): ABAT, ABCA1, ABCA4, ABCA6, ABCB11, ABCB7, ABCC1, ABCC12, ABCC2, ABHD12, ABL1, ABL2, ACE, ACHE, ACKR5, ACSF2, ACSM2A, ACTL8, ACVR1B, ADA, ADA2, ADAM21, ADAM8, ADAMTS13, ADAMTS16, ADAP1, ADAP2, ADARB1, ADCY4, ADGRB1, ADGRD2, ADGRE1, ADGRE2, ADNP, ADNP2, ADORA1, ADORA2A, ADORA3, ADRA1A, ADRA1D, ADRA2A, ADRA2B, ADRA2C, ADRB2, ADRB3, ADSS1, AEBP2, AFAP1L1, AFF1, AFF4, AGPAT2, AGTR2, AHCTF1, AHR, AHRR, AIF1L, AIPL1, AKAP12, AKNA, AKR1B1, AKT1, AKT1S1, AKT2, AKT3, ALDH2, ALDH3B2, ALG9, ALOX12, ALOX5, ALOX5AP, ALX1, ALX4, AMDHD2, ANGEL1, ANHX, ANKDD1A, ANKK1, ANKRD30B, ANO9, ANXA8L1, ANXA9, AOAH, AOC3, AP1S3, APBB1IP, APOBEC3G, ARHGAP25, ARHGAP30, ARHGAP39, ARHGAP40, ARHGAP45, ARHGEF18, ARID1A, ARID3A, ARID3B, ARID3C, ARID4A, ARID5A, ARNT, ARNT2, ARX, ASB12, ASCL2, ASCL3, ASCL4, ASCL5, ASMT, ASPG, ASTL, ATAD3C, ATAT1, ATCAY, ATF1, ATF2, ATF3, ATF4, ATF5, ATF6B, ATF7, ATG9B, ATMIN, ATOH1, ATOH7, ATP1A2, ATP1A3, ATP1A4, ATP1B1, ATP1B2, ATP1B3, ATP2B3, ATP2C2, ATP4A, ATP4B, ATXN3L, AURKA, AURKB, AURKC, AVIL, AVPR2, AXL, B3GAT1, B4GALNT2, B4GALNT3, BACH2, BAIAP2L2, BARHL1, BARHL2, BARX1, BARX2, BATF, BATF2, BATF3, BAZ2A, BCL11A, BCL11B, BCL2L1, BCL2L14, BCL2L2, BCL6, BCL6B, BCLAF1, BCR, BEGAIN, BEST1, BEST2, BHLHA15, BHLHA9, BHLHE22, BHLHE40, BHLHE41, BICDL2, BIRC5, BLK, BLNK, BLTP3A, BLZF1, BMAL1, BORCS8-MEF2B, BPI, BPIFA2, BRD2, BRD3, BRD4, BRD9, BRINP1, BRSK2, BSX, BTBD18, C17orf107, C1QTNF1, C1QTNF7, C1QTNF9, C1orf141, C1orf185, C20orf202, C3, C3AR1, C5AR1, C6, C6orf132, C9orf153, CA1, CA12, CA14, CA3, CA4, CA5A, CA7, CA9, CACNA1A, CACNA1B, CACNA1E, CACNA1G, CACNA1H, CACNA1I, CACNA2D4, CACNB1, CACNB3, CACNG1, CACNG2, CACNG4, CACNG6, CACNG7, CALM1, CALY, CAMK1G, CAMK2B, CAMK2D, CAMK2G, CAMKK1, CAMKK2, CAMTA2, CAPN15, CAPN3, CAPN8, CARD11, CARHSP1, CASKIN1, CASP3, CASZ1, CAT, CATSPER1, CATSPER3, CAV3, CBARP, CBFA2T3, CBFB, CBR1, CC2D1A, CCDC116, CCDC120, CCDC154, CCDC183, CCDC187, CCDC88A, CCL3, CCL3L3, CCND1, CCNY, CCR3, CCRL2, CD22, CD247, CD38, CD3D, CD5, CD6, CD74, CD83, CD84, CDC42BPG, CDH26, CDIP1, CDK1, CDK10, CDK11B, CDK12, CDK13, CDK16, CDK18, CDK2, CDK20, CDK4, CDK5, CDK9, CDKL1, CDKN3, CDX2, CEACAM1, CEACAM7, CEBPA, CEBPB, CEBPD, CEBPE, CEBPG, CEBPZ, CELF3, CENPA, CENPT, CEP164, CEP72, CFAP100, CFAP251, CFAP46, CFAP54, CFAP77, CFHR2, CHEK2, CHID1, CHN2, CHRM1, CHRM4, CHRM5, CHRNA3, CHRNA4, CHRNA6, CHRNB3, CHST8, CHUK, CIBAR2, CIC, CIITA, CILP, CIMAP1D, CIZ1, CLCNKA, CLDN7, CLEC10A, CLEC17A, CLEC4C, CLK1, CLK2, CLK3, CLK4, CLTCL1, CMKLR1, CMPK1, CMTM2, CNBP, CNGA3, CNNM1, CNR1, CNTN2, COL11A2, COL18A1, COL20A1, COL2A1, COL4A3, COL5A1, COL7A1, COL8A1, COMT, COQ8A, COQ8B, CPA3, CPAMD8, CPEB1, CPLX2, CPNE7, CPNE8, CPPED1, CPT1B, CPT1C, CR1L, CREB3, CREB3L1, CREB3L3, CREB3L4, CREBBP, CREBL2, CREBRF, CREBZF, CRHR1, CRX, CRYBA4, CRYBB1, CSDC2, CSDE1, CSF1R, CSF2RA, CSF2RB, CSK, CSNK1A1, CSNK1D, CSNK1E, CSNK1G1, CSNK2A1, CSNK2A2, CSPG4, CSRNP1, CSRNP2, CST4, CT47B1, CTC1, CTCF, CTCFL, CTSE, CTSL, CUL4A, CYP11A1, CYP17A1, CYP19A1, CYP26C1, CYP27B1, CYP2F1, CYP2J2, CYP2W1, CYSLTR2, CYTH4, DAGLA, DAGLB, DAPK1, DAPK2, DAPK3, DBH, DBP, DBX1, DCLK2, DDB1, DDIT3, DDR1, DDR2, DEAF1, DEFB127, DEGS2, DHCR24, DHODH, DHRSX, DHX37, DIO1, DLEC1, DLEU7, DLGAP3, DLX2, DLX3, DLX4, DLX5, DMRTA1, DMRTA2, DMRTC1, DMRTC2, DNAAF5, DNAH12, DNAH17, DNAH3, DNAH5, DNAH6, DNAJB13, DNAJC2, DNMT1, DNMT3A, DOCK5, DOCK6, DOCK8, DOK3, DPEP1, DPYSL4, DQX1, DRC7, DRD1, DRD2, DRD4, DRD5, DUOX1, DUS2, DUX4, DUXA, DYRK1A, DYRK1B, E2F1, E2F2, E2F3, E2F4, E2F5, E2F7, E2F8, E4F1, EBF3, EBP, ECE1, ECSCR, EDDM3A, EFCAB3, EFNA2, EGFL7, EGFL8, EGFR, EGLN1, EGR1, EGR2, EGR3, EGR4, EHF, EHMT1, EHMT2, EIF2AK1, ELF1, ELF2, ELF3, ELF5, ELK1, ELK3, ELK4, ELOVL7, ELSPBP1, EMILIN2, EMX1, EMX2, EN2, ENG, ENTPD1, EP300, EPAS1, EPHA10, EPHA3, EPHA4, EPHB6, EPHX2, EPX, ERBB2, ERF, ERFE, ERN1, ERN2, ESPL1, ESRRA, ESX1, ETS1, ETS2, ETV1, ETV2, ETV3, ETV3L, ETV5, ETV7, EVX1, EXOC3L2, F10, F7, FA2H, FAM163A, FAM187B, FAM53A, FANCA, FASN, FAT2, FBN3, FBXL16, FBXL20, FBXO10, FBXO27, FBXO44, FCGBP, FCN3, FCRL3, FER1L5, FERD3L, FERMT3, FES, FEV, FFAR4, FGA, FGD3, FGF1, FGFR1, FGFR3, FGFR4, FGL1, FGR, FIGLA, FIZ1, FKBP1A, FLI1, FLT3LG, FMNL1, FNDC11, FOS, FOSB, FOSL1, FOSL2, FOXA1, FOXA2, FOXA3, FOXB1, FOXB2, FOXC1, FOXC2, FOXD1, FOXD2, FOXD4L3, FOXD4L4, FOXD4L5, FOXD4L6, FOXF1, FOXH1, FOXI3, FOXJ1, FOXJ2, FOXK1, FOXK2, FOXL2, FOXM1, FOXN1, FOXN2, FOXN3, FOXN4, FOXO1, FOXO3, FOXO4, FOXO6, FOXP4, FOXQ1, FOXR1, FOXR2, FOXRED2, FOXS1, FPGS, FPR1, FPR3, FRMD8, FSCN2, FXYD2, FYB1, GAA, GAB4, GABPA, GABPB2, GABRA2, GABRA5, GAK, GAL3ST1, GALK1, GALNT6, GALNT9, GALNTL5, GANAB, GATA5, GATA6, GATAD2A, GATAD2B, GBX1, GBX2, GCFC2, GCGR, GFI1, GFI1B, GIT2, GJA3, GJA4, GJA5, GJA9, GJB2, GJB3, GJB4, GJB5, GJB6, GJC1, GJC2, GJC3, GJD3, GK2, GLB1L2, GLI1, GLI2, GLI3, GLI4, GLIS2, GLMP, GLO1, GLP1R, GLRX, GMEB1, GMEB2, GMIP, GNB3, GNG4, GON4L, GPBP1L1, GPHB5, GPR132, GPR55, GPRASP3, GPSM1, GPT, GPT2, GPX5, GPX6, GREP1, GRHL1, GRID2IP, GRIK3, GRIK5, GRIN1, GRIN2A, GRIN2D, GRIN3B, GRK1, GRP, GSC2, GSDMD, GSK3A, GSK3B, GSX2, GTF2I, GTF2IRD2B, GTF3A, GZF1, HBP1, HCK, HCN2, HDAC10, HDAC3, HDAC4, HDAC5, HDAC6, HDAC7, HEATR4, HELT, HES1, HES2, HES4, HES5, HES6, HES7, HESX1, HEY1, HEYL, HGFAC, HHEX, HIC1, HIC2, HIF1A, HIF3A, HINFP, HIVEP1, HIVEP2, HLA-DPA1, HLA-DRB1, HLX, HMG20A, HMG20B, HMGA1, HMGA2, HMGB1, HMGB2, HMGB4, HMGCR, HMGXB3, HMX3, HNF1A, HNF1B, HNF4G, HOMEZ, HOPX, HOXA1, HOXA10, HOXA11, HOXA13, HOXA2, HOXA3, HOXA4, HOXA5, HOXA6, HOXA7, HOXA9, HOXB1, HOXB13, HOXB2, HOXB3, HOXB4, HOXB5, HOXB6, HOXB7, HOXB8, HOXB9, HOXC11, HOXC12, HOXC13, HOXC4, HOXC5, HOXD1, HOXD11, HOXD12, HOXD3, HOXD4, HOXD9, HRH1, HRH2, HRH3, HRH4, HSD17B3, HSF1, HSF4, HSF5, HSFY2, HSH2D, HSP90AA1, HSP90AB1, HSP90B1, HTR1A, HTR1B, HTR1D, HTR2A, HTR7, ICAM1, ICAM2, ID1, ID2, ID3, ID4, IFNGR2, IFT81, IGF1R, IGSF21, IGSF5, IHO1, IKBKB, IKBKE, IKZF3, IKZF4, IKZF5, IL10RB, IL12RB1, IL16, IL17REL, IL18BP, IL21R, IL22RA1, IL2RA, IL2RB, IL34, IL3RA, IL9R, IMPDH2, INPP5D, INSM2, INSR, INSRR, INTS1, IPCEF1, IQANK1, IQSEC3, IRAK1, IRAK2, IRAK3, IRF1, IRF2, IRF3, IRF5, IRF6, IRF7, IRF8, IRF9, IRX1, IRX2, IRX3, IRX4, IRX6, ISL1, ITGA5, ITGAL, ITGB2, ITGB5, ITGB6, ITGB7, ITPR3, IZUMO2, JAG2, JAK1, JAK3, JARID2, JAZF1, JDP2, JPH2, JPH3, JUN, JUNB, JUND, KCNA10, KCNA5, KCNA7, KCNC4, KCNG2, KCNH1, KCNH3, KCNH8, KCNJ10, KCNJ11, KCNJ2, KCNJ8, KCNK3, KCNK6, KCNN4, KCNQ2, KCNT1, KCTD17, KDF1, KDM2A, KDM5A, KDM5B, KDM6B, KHSRP, KIAA0040, KIAA1549, KIF19, KIF2B, KIF3C, KIR3DL1, KIR3DL2, KIT, KLF1, KLF10, KLF11, KLF13, KLF15, KLF16, KLF2, KLF3, KLF4, KLF6, KLF8, KLF9, KLHDC4, KLHDC8A, KLHL30, KLK14, KMT2D, KRABD1, KRABD5, KREMEN2, KRT12, KRT14, KRT19, KRT72, KRT8, KRT9, KRTAP2-2, KRTAP5-9, KRTAP9-6, L1CAM, LAIR1, LAMB1, LAMC3, LAPTM5, LBH, LBX2, LCK, LCORL, LEF1, LETM1, LEUTX, LHX1, LHX2, LHX3, LHX5, LHX6, LILRB5, LIMK1, LIMK2, LIN28A, LIPE, LITAF, LMF1, LMTK1, LMX1A, LMX1B, LPAR5, LPCAT2, LPIN3, LPO, LRCOL1, LRFN2, LRRC36, LRRC74A, LRRFIP1, LRRK1, LSMEM2, LSS, LTF, LTK, LY86, LYL1, LYN, LYVE1, LZTS1, MAF, MAF1, MAFA, MAFB, MAFF, MAFG, MAFK, MAN2B1, MAN2B2, MAOB, MAP2K1, MAP2K2, MAP2K3, MAP2K4, MAP2K5, MAP2K7, MAP3K1, MAP3K10, MAP3K11, MAP3K12, MAP3K3, MAP3K4, MAP3K9, MAP4K1, MAP4K2, MAP4K5, MAPK1, MAPK11, MAPK12, MAPK13, MAPK14, MAPK15, MAPK3, MAPK7, MAPK9, MARK2, MARK3, MARK4, MAST1, MAT1A, MATK, MAZ, MBD1, MBD2, MBD3, MBD4, MCM3AP, MECP2, MED27, MEF2A, MEF2B, MEF2C, MEF2D, MEI1, MEIOB, MEIOSIN, MEIS2, MEIS3, MELK, MELTF, MEOX1, MESP1, MESP2, MET, MGA, MGLL, MIDEAS, MIER1, MILR1, MINK1, MIXL1, MKNK1, MKNK2, MLKL, MLN, MLST8, MLX, MLXIP, MLXIPL, MMD2, MMP25, MMP9, MNT, MNX1, MOBP, MOCS1, MOV10L1, MRAP, MROH1, MROH7, MRPL43, MRPL48, MS4A14, MS4A6A, MS4A6E, MSGN1, MST1R, MSX1, MSX2, MTA1, MTA2, MTHFD1L, MTNR1B, MUC13, MUC16, MUC5B, MUC6, MUSK, MX2, MXD1, MXD3, MXD4, MXI1, MYBPC2, MYBPC3, MYBPH, MYC, MYCN, MYEF2, MYH11, MYLK, MYLK2, MYLK3, MYLK4, MYNN, MYO15B, MYOD1, MYOG, MYPN, MYRF, MYT1, MZF1, NANOGP8, NAT1, NCOR2, NDRG3, NDST3, NDUFC2, NEK2, NEK4, NEK5, NEK9, NELL2, NEUROD2, NEUROD6, NEUROG1, NFAT5, NFATC2, NFATC3, NFATC4, NFE2, NFE2L1, NFE2L3, NFIB, NFIC, NFIL3, NFIX, NFKB2, NFRKB, NFX1, NFYA, NFYB, NHLH1, NHLH2, NIBAN3, NIM1K, NINJ2, NKAIN1, NKX1-1, NKX1-2, NKX2-1, NKX2-2, NKX2-5, NKX3-1, NKX6-1, NKX6-2, NLGN4Y, NLRC3, NLRC5, NLRP3, NME2, NOTO, NPAS1, NPAS4, NPEPL1, NPHP1, NPPA, NR0B1, NR1D1, NR1D2, NR1H2, NR1H3, NR1I2, NR1I3, NR2C2, NR2E3, NR2F2, NR2F6, NR3C2, NR4A1, NR4A2, NR4A3, NR5A1, NR6A1, NRF1, NRL, NSD1, NSG1, NTRK1, NTRK2, NTRK3, NUAK1, NUAK2, NUP188, NUP210L, NUP62CL, NUSAP1, NXPE2, OAS1, OAS3, OIT3, OLFML3, OLIG1, OLIG2, OLR1, ONECUT1, ONECUT3, OPRL1, OR10K2, OR13D1, OR1L1, OR1L4, OR1M1, OR1N1, OR2C3, OR5C1, OR7E24, OSR1, OSR2, OTOF, OTP, OTX1, OTX2, OVOL1, OVOL3, OXSR1, P2RX4, P2RY12, P2RY6, P2RY8, P4HA3, PADI1, PAEP, PAGE4, PAK2, PAK4, PAK6, PALD1, PAM16, PANX1, PAPLN, PAQR5, PARP1, PARP12, PARP2, PARP3, PARVG, PATZ1, PAX1, PAX8, PBX1, PBX2, PBX4, PCDHA1, PCDHA10, PCDHA2, PCDHA3, PCDHA4, PCDHA5, PCDHA6, PCDHA7, PCDHA8, PCDHA9, PCNA, PCYT1A, PDCD1, PDE2A, PDE3A, PDE4A, PDE4C, PDE6B, PDE6C, PDE6D, PDE6G, PDE7A, PDE8A, PDE9A, PDGFA, PDGFB, PDGFRA, PDGFRB, PDPK1, PDX1, PECAM1, PEG3, PGRMC1, PHB1, PHKG1, PHOX2A, PHOX2B, PHYHD1, PI4KA, PI4KB, PIAS1, PIAS3, PIAS4, PIGG, PIK3C2B, PIK3CD, PIK3R1, PIK3R2, PIK3R5, PILRA, PIM1, PIM2, PIM3, PIP4K2A, PIP4K2B, PIP4K2C, PITX1, PITX3, PIWIL3, PKD2L1, PKMYT1, PKN1, PKN3, PKNOX1, PLA2G1B, PLA2G4B, PLAG1, PLAGL2, PLAT, PLCG2, PLD1, PLEK, PLEK2, PLEKHA4, PLK1, PLK3, PLK4, PLLP, PLSCR1, PML, POLB, POLD1, POLE, POLE3, POLE4, POLR2F, POU1F1, POU2F1, POU2F2, POU2F3, POU3F1, POU3F3, POU3F4, POU4F1, POU4F2, POU4F3, POU5F1, POU6F1, PPARA, PPIA, PPIL2, PPP6R2, PRAMEF17, PRAMEF4, PRDM10, PRDM11, PRDM12, PRDM15, PRDM4, PRDM8, PRDX5, PREB, PRKAA1, PRKACA, PRKAG2, PRKCD, PRKCG, PRKCZ, PRKD2, PROS1, PROX2, PRP4K, PRR23A, PRR5, PRRX1, PRRX2, PRSS55, PRX, PSD2, PSG2, PSG8, PSTPIP1, PSTPIP2, PTAFR, PTCH2, PTCHD4, PTDSS2, PTGDR2, PTGDS, PTGR2, PTGS1, PTGS2, PTK2, PTK2B, PTK6, PTPN6, PTPN7, PTPRB, PTPRE, PURA, PURB, PXDN, QRICH2, RAB15, RAB37, RAB3IL1, RABL6, RADIL, RALGPS2, RARA, RARG, RARS1, RASGEF1C, RASGRF1, RASGRP2, RASL10B, RAX2, RBAK, RBBP8NL, RBCK1, RBFOX3, RBL1, RBPJL, RBX1, RCOR1, RCOR2, RCOR3, REL, RELA, RELB, REPIN1, RERE, REST, REXO1, RFX1, RFX2, RFX4, RFX5, RFX7, RFXANK, RGL4, RGS10, RHAG, RHBDF2, RHCG, RHOXF2B, RIMS3, RIMS4, RIN3, RIOK2, RIOK3, RIPK1, RIPK3, RIPK4, RLF, RNF125, RNF207, RNF212, RNF213, RNPEP, RNPEPL1, ROCK1, ROCK2, RORC, RPH3A, RPTOR, RRM1, RRM2, RRM2B, RRP1, RRP1B, RTN4RL1, RUNX3, RXRA, RXRB, RXRG, RYR1, S100A4, S100A7A, S100P, SACK1G, SACK1H, SALL1, SALL2, SAMD11, SAMSN1, SARM1, SATB1, SBF1, SBK1, SBK3, SBNO2, SCARA5, SCIMP, SCN1A, SCN4A, SCNN1A, SCNN1D, SCRT1, SCRT2, SCUBE3, SCX, SEBOX, SEC23B, SEMA4G, SEPTIN4, SERPINB2, SERPINB5, SERPIND1, SERPINE1, SETDB1, SETDB2, SEZ6, SFPQ, SGK3, SGSM3, SH2B3, SHANK3, SHBG, SIGLEC10, SIGLEC8, SIGLEC9, SIGLECL1, SIGMAR1, SIK1, SIK2, SIK3, SIN3B, SIRAL2, SIRT2, SIX1, SIX4, SIX5, SIX6, SKAP1, SLA2, SLAMF1, SLC10A1, SLC12A2, SLC12A3, SLC12A4, SLC12A5, SLC12A8, SLC18A1, SLC19A1, SLC1A7, SLC22A11, SLC22A12, SLC22A16, SLC22A6, SLC22A8, SLC23A1, SLC25A41, SLC27A4, SLC27A5, SLC29A1, SLC29A4, SLC2A4RG, SLC32A1, SLC34A3, SLC37A2, SLC38A7, SLC38A8, SLC3A1, SLC44A4, SLC46A1, SLC47A1, SLC51A, SLC52A3, SLC5A1, SLC5A10, SLC67A1, SLC6A12, SLC6A19, SLC6A2, SLC6A4, SLC6A7, SLC7A11, SLCO2B1, SMAD2, SMAD3, SMAD4, SMAD6, SMAD7, SMARCA1, SMARCAL1, SMARCC2, SMARCE1, SMIM35, SMO, SMPD1, SNAI1, SNAI2, SNAI3, SNAPC4, SNED1, SNRNP200, SNX4, SNX9, SOAT2, SOHLH1, SON, SOX10, SOX11, SOX12, SOX13, SOX14, SOX15, SOX17, SOX18, SOX2, SOX21, SOX8, SOX9, SP1, SP2, SP3, SP4, SP5, SP6, SP7, SP9, SPATA21, SPATA31D3, SPATC1, SPDEF, SPI1, SPIB, SPIC, SPINT2, SPRR2A, SPTBN2, SQLE, SQOR, SREBF1, SREBF2, SRF, SRGN, SRL, SRMS, SRY, SSRP1, SST, ST14, ST6GAL1, ST8SIA2, STAB1, STAT2, STAT3, STAT5A, STAT5B, STAT6, STK11, STK16, STK17A, STK35, STK36, STK38, STK38L, STK4, SUN3, SVIL, SVOP, SYN2, SYT2, SYTL2, TAC3, TACR2, TACR3, TADA2A, TADA2B, TAFA5, TAL1, TAL2, TAOK1, TAOK2, TAS2R42, TAX1BP1, TBC1D22A, TBC1D7, TBL1Y, TBX1, TBX10, TBX19, TBX2, TBX21, TBX3, TBX4, TBX6, TBXA2R, TCF15, TCF19, TCF21, TCF24, TCF25, TCF3, TCF7, TCF7L1, TCFL5, TCHP, TEAD1, TEAD2, TEAD3, TEAD4, TEF, TESK1, TFAM, TFAP2A, TFAP2C, TFAP2E, TFCP2, TFCP2L1, TFDP1, TFE3, TFEB, TGFBR1, TGIF1, TGIF2, TGIF2LY, TGM2, THAP1, THAP10, THAP11, THAP2, THAP3, THAP4, THAP5, THAP6, THAP7, THAP8, THAP9, THEMIS2, THRA, THYN1, TIE1, TIFAB, TIPE3, TLK2, TLR1, TLX3, TMC2, TMC6, TMEM119, TMEM184A, TMEM204, TMEM233, TMEM255B, TMEM268, TMEM45B, TMF1, TMPRSS13, TMPRSS4, TMPRSS6, TMPRSS9, TNF, TNFRSF1B, TNFSF14, TNK1, TNK2, TOP1, TOP1MT, TOP2A, TOP3B, TOX4, TP53, TP73, TPRX1, TPSD1, TRAF3IP3, TREH, TRERF1, TRIB3, TRIM14, TRIM6-TRIM34, TRPM2, TRPM5, TRPV1, TRPV2, TRPV4, TSC22D1, TSC22D2, TSC22D4, TSHZ1, TSHZ3, TSNARE1, TSPAN2, TSPOAP1, TTF1, TTLL12, TTLL8, TUB, TUBA1A, TUBA1B, TUBA1C, TUBA4A, TUBB, TUBB2A, TUBB2B, TUBB3, TUBB4B, TUBB6, TULP1, TULP2, TULP3, TUSC3, TVP23A, TWIST2, TYK2, TYMS, TYRO3, UBASH3A, UBTF, UBTFL1, UBXN11, UGT2B7, ULK1, ULK3, UNC5A, UNCX, UNKL, UPK1A, URB1, USF1, USF2, USF3, USH1C, USP30, USP4, USP6, USP9Y, UTY, VASH1, VAV1, VAX2, VEGFA, VENTX, VEZF1, VIL1, VKORC1, VSX1, VSX2, VWA3A, VWF, WDHD1, WDR24, WDR5, WDR90, WDR93, WEE1, WFDC11, WFDC13, WIZ, WNK1, WNT3A, WSCD2, XBP1, XKR6, XKR7, XPA, YBX1, YBX2, YBX3, YES1, YY1, ZBED1, ZBED3, ZBED4, ZBED5, ZBED6, ZBTB1, ZBTB10, ZBTB12, ZBTB14, ZBTB18, ZBTB2, ZBTB21, ZBTB22, ZBTB25, ZBTB26, ZBTB3, ZBTB32, ZBTB33, ZBTB34, ZBTB35, ZBTB37, ZBTB38, ZBTB39, ZBTB4, ZBTB41, ZBTB42, ZBTB43, ZBTB45, ZBTB46, ZBTB48, ZBTB5, ZBTB6, ZBTB7A, ZBTB7B, ZBTB7C, ZBTB8B, ZDHHC11B, ZFAT, ZFHX2, ZFHX3, ZFP1, ZFP14, ZFP2, ZFP28, ZFP3, ZFP30, ZFP36L1, ZFP36L2, ZFP37, ZFP41, ZFP57, ZFP62, ZFP64, ZFP69, ZFP69B, ZFP82, ZFP90, ZFPM1, ZFR2, ZFTA, ZFY, ZGLP1, ZGPAT, ZHX2, ZHX3, ZIC1, ZIC2, ZIC4, ZIC5, ZIK1, ZIM2, ZKSCAN1, ZKSCAN2, ZKSCAN3, ZKSCAN4, ZKSCAN5, ZKSCAN7, ZKSCAN8, ZMIZ1, ZMIZ2, ZNF10, ZNF100, ZNF101, ZNF106, ZNF107, ZNF112, ZNF114, ZNF117, ZNF12, ZNF121, ZNF124, ZNF132, ZNF134, ZNF135, ZNF138, ZNF14, ZNF140, ZNF141, ZNF142, ZNF143, ZNF146, ZNF154, ZNF155, ZNF16, ZNF160, ZNF165, ZNF169, ZNF17, ZNF174, ZNF175, ZNF177, ZNF18, ZNF180, ZNF181, ZNF182, ZNF184, ZNF189, ZNF19, ZNF195, ZNF197, ZNF2, ZNF20, ZNF200, ZNF205, ZNF207, ZNF208, ZNF211, ZNF213, ZNF214, ZNF217, ZNF219, ZNF22, ZNF221, ZNF222, ZNF223, ZNF224, ZNF225, ZNF226, ZNF227, ZNF229, ZNF230, ZNF232, ZNF233, ZNF234, ZNF235, ZNF239, ZNF24, ZNF250, ZNF251, ZNF253, ZNF254, ZNF256, ZNF257, ZNF26, ZNF263, ZNF264, ZNF266, ZNF267, ZNF268, ZNF274, ZNF275, ZNF276, ZNF280A, ZNF280B, ZNF280C, ZNF281, ZNF282, ZNF283, ZNF284, ZNF286A, ZNF287, ZNF296, ZNF3, ZNF30, ZNF300, ZNF302, ZNF304, ZNF311, ZNF316, ZNF317, ZNF318, ZNF319, ZNF320, ZNF322, ZNF324, ZNF324B, ZNF329, ZNF331, ZNF333, ZNF334, ZNF335, ZNF337, ZNF34, ZNF341, ZNF343, ZNF345, ZNF347, ZNF35, ZNF350, ZNF354A, ZNF354B, ZNF354C, ZNF358, ZNF362, ZNF366, ZNF367, ZNF37A, ZNF382, ZNF383, ZNF384, ZNF385A, ZNF385C, ZNF391, ZNF394, ZNF395, ZNF396, ZNF397, ZNF398, ZNF404, ZNF408, ZNF41, ZNF410, ZNF414, ZNF415, ZNF416, ZNF417, ZNF418, ZNF419, ZNF420, ZNF423, ZNF425, ZNF426, ZNF429, ZNF43, ZNF430, ZNF431, ZNF432, ZNF433, ZNF436, ZNF438, ZNF439, ZNF44, ZNF440, ZNF441, ZNF442, ZNF443, ZNF444, ZNF445, ZNF446, ZNF45, ZNF454, ZNF460, ZNF461, ZNF467, ZNF468, ZNF469, ZNF470, ZNF471, ZNF473, ZNF48, ZNF480, ZNF486, ZNF487, ZNF490, ZNF491, ZNF493, ZNF496, ZNF497, ZNF500, ZNF501, ZNF502, ZNF503, ZNF506, ZNF510, ZNF512, ZNF512B, ZNF513, ZNF517, ZNF518B, ZNF519, ZNF524, ZNF525, ZNF526, ZNF527, ZNF528, ZNF529, ZNF530, ZNF534, ZNF540, ZNF541, ZNF543, ZNF544, ZNF546, ZNF547, ZNF548, ZNF549, ZNF550, ZNF551, ZNF552, ZNF554, ZNF555, ZNF556, ZNF557, ZNF558, ZNF559, ZNF559-ZNF177, ZNF561, ZNF562, ZNF563, ZNF564, ZNF565, ZNF566, ZNF567, ZNF568, ZNF569, ZNF57, ZNF570, ZNF571, ZNF572, ZNF573, ZNF574, ZNF575, ZNF576, ZNF577, ZNF578, ZNF579, ZNF580, ZNF581, ZNF582, ZNF583, ZNF584, ZNF585A, ZNF585B, ZNF586, ZNF587, ZNF587B, ZNF589, ZNF592, ZNF594, ZNF595, ZNF596, ZNF597, ZNF599, ZNF600, ZNF605, ZNF606, ZNF607, ZNF609, ZNF610, ZNF611, ZNF613, ZNF614, ZNF615, ZNF616, ZNF618, ZNF619, ZNF620, ZNF621, ZNF623, ZNF624, ZNF625, ZNF626, ZNF627, ZNF628, ZNF629, ZNF641, ZNF644, ZNF646, ZNF648, ZNF649, ZNF652, ZNF653, ZNF654, ZNF658, ZNF66, ZNF660, ZNF662, ZNF664, ZNF665, ZNF667, ZNF668, ZNF669, ZNF670, ZNF671, ZNF672, ZNF675, ZNF677, ZNF678, ZNF680, ZNF681, ZNF682, ZNF683, ZNF684, ZNF687, ZNF688, ZNF689, ZNF69, ZNF691, ZNF692, ZNF695, ZNF696, ZNF699, ZNF7, ZNF70, ZNF700, ZNF701, ZNF704, ZNF705A, ZNF705B, ZNF705D, ZNF706, ZNF707, ZNF708, ZNF709, ZNF713, ZNF714, ZNF718, ZNF721, ZNF724, ZNF727, ZNF728, ZNF729, ZNF732, ZNF736, ZNF737, ZNF74, ZNF740, ZNF746, ZNF747, ZNF749, ZNF750, ZNF75A, ZNF76, ZNF761, ZNF764, ZNF765, ZNF766, ZNF768, ZNF77, ZNF771, ZNF772, ZNF773, ZNF774, ZNF775, ZNF776, ZNF778, ZNF780A, ZNF780B, ZNF782, ZNF783, ZNF784, ZNF785, ZNF786, ZNF787, ZNF789, ZNF79, ZNF790, ZNF791, ZNF792, ZNF793, ZNF799, ZNF8, ZNF805, ZNF808, ZNF813, ZNF814, ZNF816, ZNF821, ZNF823, ZNF829, ZNF83, ZNF831, ZNF835, ZNF836, ZNF837, ZNF84, ZNF841, ZNF844, ZNF845, ZNF846, ZNF85, ZNF850, ZNF853, ZNF860, ZNF865, ZNF875, ZNF878, ZNF879, ZNF880, ZNF891, ZNF90, ZNF91, ZNF92, ZNF93, ZNF98, ZNFX1, ZNRF4, ZSCAN1, ZSCAN10, ZSCAN12, ZSCAN16, ZSCAN18, ZSCAN2, ZSCAN21, ZSCAN22, ZSCAN23, ZSCAN25, ZSCAN26, ZSCAN29, ZSCAN30, ZSCAN31, ZSCAN32, ZSCAN4, ZSCAN5A, ZSCAN5B, ZSCAN5C, ZSCAN9, ZXDA, ZXDB, ZXDC
Column: 13073_2026_1599_MOESM2_ESM.xlsx-Data_file_S1-Data_file_S1_List_of_genes_in_the_drug-target_gene_module

Genes (46): BRDT, CAMK4, ERN2, ESR1, FLT1, FLT4, FOXI1, FOXP3, GATA1, GCM2, HCK, HNF1B, HNF4A, IKZF1, IRAK3, KDR, LCK, NR1H4, NR1I2, NR1I3, OBSCN, POU3F1, POU3F2, PRDM9, PRKCB, ROS1, SHOX, SOX1, SP100, SP110, SP140, STYK1, TBX21, TEK, TFEC, TNNI3K, TRPM6, ZFY, ZNF124, ZNF208, ZNF221, ZNF257, ZNF365, ZNF492, ZNF629, ZNF804A
Column: 13073_2026_1599_MOESM2_ESM.xlsx-Data_file_S2-Data_file_S2_List_of_PPFE_cluster_1-specific_TFs_and_kinases_included_in_the_LINCS_consortium

Paper: PMC12888741
